Gene lists read by software from the paper's tables and supplementary files (Rummagene). Names were converted to human gene symbols, whatever the organism studied; row order is not kept.

Genes (7): ATG5, DMD, DYSF, GAA, LAMP2, TRIM32, VMA21
Column: fphys-12-638983.nxml--Gene_locus
Caption: disorders (Prior et al., 2007), including mutations in autophagy genes, which are summarized in **Table 1**  The mutations in autophagy genes or deregulation of autophagy resulted in skeletal muscle disorders, and the mouse models with impaired autophagy pathway showed the phenotypes of abnormal skeletal musclesDMDLAMP2VMA21GAADYSFTRIM32ATG5ATG8

Paper: PMC8027491
